Gene lists read by software from the paper's tables and supplementary files (Rummagene). Names were converted to human gene symbols, whatever the organism studied; row order is not kept.

Genes (2294): AADAT AARS1 AASS ABAT ABCA7 ABCB1 ABCC10 ABCC4 ABCD1 ABCD3 ABHD12 ABHD13 ABHD14B ABHD16A ABHD17A ABHD2 ABI2 ABI3 ABL2 ABLIM3 ABR ABRACL ABRAXAS1 ACO1 ACO2 ACOT13 ACP3 ACP5 ACTA2 ACTG2 ACTN1 ACTR1B ACVRL1 ACYP2 ADAM10 ADAM12 ADAM33 ADAM8 ADAM9 ADAMTS12 ADAMTS15 ADAMTS2 ADAMTS5 ADAMTS7 ADAMTSL1 ADAR ADCK1 ADCY1 ADCY3 ADGRA2 ADGRA3 ADGRE5 ADGRG1 ADGRL2 ADI1 ADIPOR1 ADM2 ADORA2B ADRA1B ADSS2 AFDN AFF1 AGAP1 AGAP6 AGBL5 AGK AGPAT3 AGRN AGTPBP1 AGTRAP AHCYL2 AHDC1 AHNAK AHNAK2 AHR AIDA AJUBA AK3 AKAP12 AKAP5 AKAP7 AKAP8L AKR1A1 AKR1B1 AKT1S1 ALDH1A3 ALDH6A1 ALG14 ALKBH1 ALKBH5 ALS2 ALYREF AMDHD2 AMMECR1 AMPD3 ANAPC15 ANAPC16 ANGPT1 ANKDD1A ANKDD1B ANKIB1 ANKRD1 ANKRD13B ANKRD18B ANKRD36C ANKS1A ANO4 ANPEP ANTKMT ANTXR1 ANXA11 ANXA3 AOX1 AP1M1 AP1S2 AP3M1 AP4E1 AP5Z1 APBA1 APBB3 API5 APLP2 APOBEC3C APOL1 APOL2 APOL6 APOLD1 APTX ARB2A ARFGEF1 ARFRP1 ARHGAP11A ARHGAP19 ARHGAP21 ARHGAP26 ARHGAP27 ARHGAP31 ARHGDIA ARID1B ARID5A ARK2N ARL2 ARL5B ARLN ARMCX1 ARMCX3 ARPC2 ARPIN ARPP19 ARRDC2 ARRDC4 ARSA ARSI ARSK ARVCF ASB13 ASPH ASXL1 ATAD1 ATAD2 ATAD3B ATAT1 ATF1 ATF2 ATF3 ATG12 ATG2A ATG4B ATIC ATL1 ATP11B ATP1A2 ATP1B1 ATP6V0A1 ATP6V0B ATP6V0C ATP6V1B2 ATP6V1E1 ATP6V1E2 ATP6V1H ATP8B2 ATP8B4 ATP9A AUTS2 AVIL AVPI1 B3GLCT B3GNT2 B4GALT3 BAALC BAHD1 BAIAP2L1 BAMBI BBC3 BCAS4 BCKDHB BCL2L13 BCL6 BCL7A BDKRB1 BEND7 BEST3 BEX4 BFSP1 BICC1 BIRC2 BIRC3 BIVM BLTP3B BLVRA BMAL1 BMERB1 BMP2 BMP3 BMP5 BMPER BMPR1B BMS1 BNIP2 BRAP BRCA1 BRK1 BRWD3 BTBD10 BTN2A2 BTN3A1 BTRC BUB1B BZW2 C12orf57 C12orf75 C14orf119 C14orf132 C18orf54 C19orf25 C1GALT1 C1QTNF6 C1RL C1orf216 C1orf52 C2CD2 C2CD3 C3 C3orf38 C3orf52 C5orf15 C5orf22 C7 CA12 CAB39L CACNA2D1 CADM1 CADM4 CALCOCO1 CALHM2 CALM1 CAMK1 CAMK2D CAMK4 CAMKK1 CAMSAP2 CAND1 CAP1 CAP2 CAPN10 CAPN15 CAPN2 CAPN5 CARS2 CASD1 CASKIN2 CASP3 CASP4 CASP6 CATSPERG CAV1 CAV2 CAVIN4 CBFB CBR4 CBX1 CBX4 CBX6 CC2D1B CC2D2A CCDC117 CCDC136 CCDC138 CCDC148 CCDC171 CCDC183 CCDC50 CCDC57 CCDC81 CCDC9B CCL2 CCN4 CCNC CCND3 CCNG1 CCNL2 CCPG1 CCT8 CD109 CD164 CD177 CD248 CD274 CD44 CD47 CD69 CD82 CD9 CDC20 CDC42BPA CDC7 CDCA7 CDCP1 CDH2 CDH4 CDK14 CDK15 CDK2AP1 CDK6 CDK7 CDKN1B CDKN2A CDKN2B CDKN2C CDR2L CEBPD CELSR2 CEMIP2 CEND1 CENPF CEP112 CEP41 CEP78 CEP97 CFAP251 CFAP263 CFAP299 CFAP57 CFDP1 CFH CHAC1 CHD1L CHEK1 CHKA CHMP1B CHMP2A CHMP2B CHPF CHRNE CHST14 CHST3 CIAO2A CIBAR1 CIPC CISD1 CITED2 CKAP4 CLCC1 CLCN4 CLCN5 CLCN6 CLCN7 CLDN11 CLDND1 CLEC3B CLIP2 CLMP CMKLR2 CMPK1 CMTM7 CMTR1 CNN1 CNPY4 CNRIP1 CNST CNTLN CNTNAP1 COA1 COBLL1 COL11A2 COL13A1 COL16A1 COL18A1 COL1A1 COL23A1 COL27A1 COL4A5 COL4A6 COL5A2 COL5A3 COL6A1 COL6A3 COL7A1 COL8A1 COLGALT2 COMMD5 COMMD8 COPZ2 COQ3 CORIN CORO2B COX11 COX15 COX20 CPA4 CPAP CPD CPEB4 CPNE2 CPOX CPT2 CPXM2 CRABP2 CREB5 CREBRF CRISPLD2 CRKL CRTAP CRY2 CRYBG3 CSDC2 CSNK1G1 CSNK1G3 CSPG4 CSRNP2 CSRP1 CSRP2 CTAGE1 CTBP2 CTDSPL CTHRC1 CTIF CTNND1 CTPS2 CTSK CTSL CTSO CTSS CTSZ CUBN CUL4B CUTA CWC25 CXCL10 CXorf38 CYB561 CYB5R1 CYBRD1 CYP1B1 CYP2E1 CYP2S1 CYP2U1 CYP4V2 CYP51A1 CYSTM1 DAAM1 DAB2 DAB2IP DAGLB DAP DARS2 DBI DBNDD1 DBP DBR1 DCAF1 DCAF13 DCAF7 DCBLD2 DCHS1 DCTD DDAH2 DDB2 DDHD1 DDHD2 DDIT3 DDIT4 DDR2 DDX19A DDX23 DDX24 DDX49 DDX60 DDX60L DECR1 DEDD2 DENND4B DENND5A DENND5B DGAT1 DGCR2 DGKD DGKI DGKQ DHCR7 DHFR DIAPH2 DIO2 DIXDC1 DKK1 DLGAP5 DLK2 DLL4 DMAC1 DMD DNAH5 DNAJB2 DNAJB5 DNAJB6 DNAJB9 DNAJC10 DNAJC18 DNAJC2 DNAJC22 DNAJC25 DNAJC8 DNAL1 DNASE1 DNER DNMT3B DNTTIP1 DOCK1 DOCK11 DOCK4 DOCK9 DONSON DPH1 DPH2 DPM3 DPP4 DPY19L2 DPY19L3 DPY19L4 DPYSL2 DPYSL3 DRP2 DSEL DSTN DTX3L DTX4 DUS1L DUSP16 DUSP22 DUSP3 DUSP5 DUSP7 DUSP8 DYNC2H1 DYNC2I2 DYRK1A DYSF E4F1 ECE1 ECM1 EDIL3 EEF1AKMT2 EEF1AKMT3 EEF1B2 EEF2K EEIG2 EFHC1 EFS EGFL7 EHBP1L1 EHD3 EID1 EIF1B EIF2AK2 EIF2S1 EIF2S3 EIF3D EIF3I EIF3L EIF4E EIF5A2 ELF4 ELFN1 ELMOD1 ELMOD2 ELN ELOA ELOVL1 ELOVL2 ELOVL4 ELOVL5 ELOVL6 EMC1 EMC10 EMC7 EMD EMILIN1 EML2 EML4 EML5 EMP1 ENC1 ENO2 ENOPH1 ENTPD7 ENY2 EPHA4 EPHB2 EPS8 EPSTI1 ERAP1 ERBB3 ERG28 ERGIC1 ERI2 ERLEC1 ERLIN1 ERMP1 ERN1 ESCO2 ESPL1 ESR1 ETHE1 EXPH5 EXT1 EXTL2 EZR F2R F2RL2 F3 FAAH FABP3 FADS1 FAHD1 FAM117A FAM117B FAM162A FAM167A FAM168B FAM171B FAM174A FAM177A1 FAM180A FAM199X FAM20B FAM222B FAM234B FAM8A1 FAM91A1 FAN1 FANCC FANCI FAP FAT1 FBL FBLIM1 FBLN1 FBXL15 FBXL5 FBXO10 FBXO28 FBXO31 FBXO32 FBXO41 FBXW2 FEM1A FEM1B FEN1 FEZ1 FGD1 FGF1 FGFRL1 FHIP1A FHIP1B FHL1 FHL3 FICD FILIP1L FKBP3 FKBP7 FKBP9 FLNC FMN2 FMNL3 FN1 FNIP1 FNIP2 FOS FOXK2 FRMD5 FRMD6 FRMPD3 FRMPD4 FSCN1 FTL FUCA1 FUCA2 FUT8 FZD2 FZD6 G2E3 G3BP1 GABARAPL1 GABBR2 GABRB1 GADD45A GAL3ST4 GALNT1 GALNT2 GALNT7 GAN GANC GAS7 GASK1B GATA3 GATA6 GBE1 GBP1 GBP4 GBX2 GCAT GCHFR GCLM GDAP1 GDF11 GDF15 GDF5 GET4 GFPT2 GGCT GGH GHITM GJA3 GJB2 GJD3 GK5 GLCCI1 GLDN GLG1 GLIPR1 GLIPR2 GLIS3 GLO1 GLRB GLT8D1 GLT8D2 GLUD1 GLYCTK GMPR GNAI3 GNB1L GNB3 GNB4 GNE GNG11 GNG2 GNPDA1 GNPNAT1 GNPTAB GOLM1 GOLM2 GOLPH3L GOPC GOT1 GPAM GPATCH8 GPBP1L1 GPC6 GPCPD1 GPR137B GPR161 GPR173 GPR180 GPR37 GPRC5A GRAMD1A GRAMD2B GREM1 GRHPR GRINA GRK5 GRPR GSG1 GSN GSTA4 GSTM5 GSTP1 GTPBP1 GTPBP2 GULP1 GXYLT1 GYPC H1-1 H1-3 H1-5 H2AJ H2BC9 H3C1 H3C2 H3C6 H4C1 H4C13 H4C2 H4C3 H4C4 H4C5 H4C6 H4C8 HACD2 HACE1 HACL2 HAPLN1 HAPLN3 HAUS1 HAUS2 HBE1 HDAC5 HDAC6 HDAC9 HDDC2 HDHD3 HEATR5A HELLS HELZ2 HERC4 HFE HGF HGH1 HIBADH HIBCH HIC1 HIGD1A HIGD2A HINT3 HIP1 HIVEP2 HIVEP3 HK2 HLA-DOB HMBS HMCN1 HMGB1 HMGB3 HMGCR HMGCS1 HMGN4 HOMEZ HOXB4 HRH1 HS2ST1 HSD11B1 HSD17B10 HSD17B2 HSD17B6 HSDL1 HSF2 HSP90B1 HSPA12A HSPA13 HSPA2 HSPBAP1 HSPBP1 HTATSF1 HTR1B HTT HUNK IAH1 IBTK ICA1L ICAM5 IDH1 IDH2 IDI1 IDS IER3 IFI16 IFIH1 IFIT1 IFIT2 IFIT5 IFITM3 IFNGR1 IFRD1 IFT57 IFT80 IFT81 IGDCC4 IGF2 IGF2R IGFBP6 IKBIP IKBKE IL13RA1 IL17RD IL17RE IL18R1 IL1B IL1RAP IL21R IL31RA IL4R IL6 IL6ST ILK IMPA2 IMPDH1 IMPDH2 INHBA INHBE INKA2 INMT INPP4B INSC INSIG1 IP6K1 IQCE IQCJ IQCK IQSEC1 IRAG1 IRAK1 IRF2BP1 IRF7 IRS1 IRS2 ITGA4 ITGA6 ITGB1BP1 ITGB3 ITGB5 ITM2B JADE1 JAG2 JAGN1 JAK2 JAM2 JAM3 JAZF1 JMJD1C JUND JUP KAT2B KATNAL1 KBTBD7 KBTBD8 KCNAB2 KCNF1 KCNH1 KCNJ2 KCNJ5 KCNJ6 KCNK2 KCNMA1 KCP KCTD12 KCTD16 KCTD20 KCTD21 KCTD3 KCTD5 KDELR2 KDELR3 KDM1B KDM2B KDSR KIAA1191 KIAA1217 KIAA1614 KIAA1755 KIF14 KIF1C KIF20A KIF3B KIFC2 KIRREL3 KITLG KLC2 KLF11 KLF15 KLF17 KLF3 KLF4 KLF5 KLF9 KLHDC4 KLHDC7B KLHL17 KLHL2 KLHL24 KLHL26 KLHL36 KLHL7 KLHL8 KMT2C KMT5C KPNA1 KRAS KRT10 KRT18 KRT8 KRT80 KRTAP1-5 L3HYPDH L3MBTL2 LACTB LAMA2 LAMA3 LAMA5 LAMB1 LAMB3 LAMC1 LAMP2 LARP4 LARP6 LASP1NB LATS2 LBR LCOR LCORL LDB2 LDOC1 LEF1 LETMD1 LGR4 LHFPL2 LIF LIG1 LIN7C LIPA LIPH LMBRD2 LMF1 LMLN LMNB1 LMO4 LNX2 LONP1 LONRF1 LOX LOXL1 LOXL4 LPCAT3 LPGAT1 LPIN2 LPP LPXN LRCH4 LRFN3 LRP12 LRP5 LRP8 LRRC14 LRRC15 LRRC17 LRRC2 LRRC20 LRRC57 LRRC59 LRRC69 LRRC8E LRRK1 LRRN3 LRRN4CL LSM14A LTB4R LTBP1 LTBP4 LTK LUC7L2 LXN LYPD6 LYSMD1 LYSMD3 LZTFL1 LZTS3 MAFF MAFG MAGED1 MAGEH1 MAML3 MAMLD1 MANBA MANEA MAP2K4 MAP2K6 MAP3K10 MAP3K14 MAP3K5 MAP3K7 MAP4K2 MAP4K5 MAPK1 MAPK14 MAPK8IP1 MAPK8IP2 MAPRE2 MARCHF3 MARCHF4 MARCHF9 MARCKSL1 MARVELD1 MAST3 MAT2B MATN2 MATN3 MAX MAZ MBD6 MBIP MBOAT1 MCC MCFD2 MCM3 MCM4 MCM7 MCRIP1 MCRIP2 MCTP1 MCTP2 MCU MCUR1 MDFIC MDGA1 MDGA2 MDK ME3 MEAF6 MEAK7 MED13 MED28 MEGF6 MEGF9 MEI1 MEIS2 MEMO1 MEST MET METTL14 METTL15 METTL23 METTL3 METTL8 MEX3A MEX3B MFAP2 MFN2 MFSD12 MGAT2 MGAT4B MIB1 MIB2 MICA MICAL1 MICB MICU2 MICU3 MIDN MIEF1 MIEF2 MIGA1 MIMS2 MINDY2 MIPEP MKI67 MKNK2 MKRN1 MLLT11 MME MMP1 MMP19 MMP2 MMS22L MNMIP1 MOB1B MOB3C MOCS1 MON2 MORC4 MOSPD1 MOV10 MOV10L1 MOXD1 MPLKIP MPP2 MPV17L2 MPZL1 MR1 MRC2 MRE11 MRPL19 MRPL36 MRPL49 MRPL55 MRPL57 MRPS10 MRPS21 MRS2 MRTFA MSI2 MSL1 MSRB3 MSX2 MT1E MT1X MT2A MTAP MTF1 MTHFSD MTM1 MTMR7 MTRFR MTRR MTSS1 MTSS2 MTX2 MUC1 MUL1 MUSK MXD1 MXRA5 MYADM MYCT1 MYDGF MYG1 MYO1E MYOCD MYPOP MZT1 N4BP1 N4BP2 NAA50 NAA60 NAAA NACC2 NALCN NAP1L1 NAPA NAV3 NBN NCAPD2 NCAPG2 NCF2 NCKAP5 NCKAP5L NCOA7 NDFIP2 NDRG4 NDUFA3 NDUFA7 NDUFAB1 NDUFAF3 NDUFC2 NDUFS7 NECTIN3 NEDD4L NEGR1 NEK3 NEK7 NES NETO2 NEURL1B NF2 NFATC2IP NFE2L3 NFXL1 NGF NHS NID1 NID2 NIF3L1 NIP7 NIPA1 NIPSNAP3A NKAPD1 NKIRAS1 NKIRAS2 NLK NLRP1 NME1 NME7 NMI NNMT NNT NOAZFP NOP53 NOTCH1 NOTCH3 NOX4 NOXA1 NPC1 NPDC1 NPIPB15 NPPB NPTX1 NQO1 NR1D1 NR1D2 NR3C2 NR4A1 NR4A2 NR4A3 NRAS NRBF2 NRDE2 NRG1 NRGN NSUN5 NT5DC2 NT5DC3 NTAN1 NTM NTN5 NUCB2 NUCKS1 NUDCD2 NUDT11 NUDT15 NUDT16L1 NUP42 NUP50 NUP85 NUPR1 NXPE3 NXT2 NYNRIN OAT OBSL1 OCLN OGA OGT OLFML3 OLR1 ONECUT2 OPHN1 OPN3 OR10Q1 OR51B5 ORAI2 ORMDL3 OSBPL10 OSBPL1A OSBPL6 OSGIN1 OSMR OSTC OSTF1 OSTM1 OTUD4 OVGP1 P2RX4 P3H3 P3H4 P4HA2 PADI1 PAG1 PALMD PAN3 PANX1 PAPPA2 PARD3 PARD6B PARP10 PARP12 PBX1 PBX3 PBXIP1 PCBP3 PCDH1 PCDH18 PCDHB12 PCDHB13 PCDHB14 PCDHB16 PCDHB8 PCDHB9 PCDHGA4 PCDHGA6 PCDHGB1 PCDHGB3 PCLAF PCOLCE PCSK4 PCSK5 PCTP PCYOX1 PDE11A PDE4B PDE7B PDGFA PDIA5 PDIK1L PDK3 PDP1 PEA15 PEG10 PEPD PER3 PEX13 PEX14 PEX5 PGM2L1 PGM3 PHAX PHETA2 PHF1 PHLDA1 PHLDB1 PHLDB2 PHTF2 PI4K2A PIANP PID1 PIEZO2 PIGC PIGO PIGV PIGW PIK3C2B PIK3C3 PIK3CG PIK3R2 PIKFYVE PIM3 PIMREG PIN1 PIP4K2C PISD PITPNA PITPNC1 PITX1 PKD1 PKIA PKP4 PLA2G15 PLA2G4C PLA2R1 PLAGL2 PLAT PLCB1 PLD6 PLEKHB2 PLEKHF1 PLEKHG2 PLEKHG4 PLEKHH3 PLK2 PLOD1 PLPP5 PLS1 PLSCR1 PLSCR4 PLXNA2 PLXNA3 PLXNA4 PLXNC1 PM20D2 PMEPA1 PML PMM1 PNMA8A PNPLA2 PNRC2 POFUT3 POGLUT1 POGLUT3 POLA1 POLD2 POLE2 POLR3A POLR3F POLR3G POMGNT2 POMK POMT1 POMT2 POPDC1 POPDC3 POSTN PPAT PPFIA3 PPIL4 PPL PPM1A PPM1H PPM1K PPME1 PPP1R12B PPP1R12C PPP1R13B PPP1R13L PPP1R15A PPP1R3B PPP2R5B PPP3CC PPP4R3B PPT1 PRAF2 PRDM1 PRDM4 PRDM8 PRKACB PRKAR1A PRKAR1B PRKAR2B PRMT7 PRMT9 PRNP PROB1 PROM2 PRPF31 PRPS1 PRR11 PRR3 PRRG1 PRRT2 PRRX1 PRSS23 PRSS35 PRTG PSEN1 PSEN2 PSG11 PSG2 PSKH1 PSMB10 PSMB6 PTAR1 PTEN PTGER4 PTGIS PTGS1 PTK2B PTMA PTMS PTN PTPN1 PTPN18 PTPN21 PTPN22 PTPN9 PTPRE PTPRF PTPRH PTPRQ PTRHD1 PURB PUS10 PXDN PYCARD PYCR1 PYCR2 PYGO1 PYROXD2 QDPR QSER1 QSOX2 QTMAN QTRT2 RAB11FIP1 RAB11FIP2 RAB14 RAB27A RAB27B RAB34 RAB3B RAB3IL1 RAB3IP RAB7B RABGAP1L RABL2B RABL3 RACK1 RAD1 RAD51 RAD52 RAF1 RALB RAP2A RAPGEF3 RARG RASAL2 RASGRP1 RASGRP3 RASL12 RASSF2 RASSF3 RASSF7 RBBP8 RBCK1 RBL1 RBL2 RBM22 RBM3 RBM42 RBM4B RBSN RC3H2 RCC1 RCHY1 RDX RECQL RECQL5 REEP2 RELL2 REPS1 RESF1 RFK RFTN2 RFX2 RGCC RGL1 RGS11 RGS9 RHNO1 RHOBTB2 RHOQ RHPN2 RIOX2 RIPOR2 RIPOR3 RIT1 RMI1 RMND5A RNASE4 RNF11 RNF141 RNF144B RNF149 RNF152 RNF157 RNF167 RNF213 RNF38 RNF8 RO60 ROBO1 ROBO2 RPIA RPL10A RPL11 RPL21 RPL22 RPL23 RPL23A RPL26 RPL27 RPL32 RPL35A RPL4 RPL5 RPL6 RPL7 RPL7A RPL9 RPS14 RPS16 RPS18 RPS23 RPS24 RPS27A RPS3 RPS3A RPSA RPSA2 RRAD RRAGC RRM1 RRM2B RRP15 RSU1 RTL8A RTL8C RTN2 RUSC2 RWDD3 RYBP S100A10 S100A13 S100A3 S100A4 S100A6 S1PR3 SAAL1 SACK1G SACS SAE1 SALL1 SAMD14 SAMD3 SAMD4A SAMTOR SANBR SAR1B SBK2 SBNO1 SBNO2 SCAF1 SCAP SCARA3 SCARB2 SCART1 SCN1B SCN5A SCN7A SCP2 SCUBE3 SDC1 SDC2 SDR39U1 SDSL SEC11C SEC14L1 SEC14L2 SEC16B SEC23A SEC31B SEC61A1 SEC63 SECTM1 SELENOI SEMA3C SEMA4F SEMA6A SEMA6D SENP5 SEPHS1 SERINC2 SERPINB6 SERPINB7 SERPINB9 SERPINE1 SERPINH1 SESN2 SETD7 SETDB2 SFRP1 SFT2D3 SFXN2 SFXN5 SGCB SGCD SGF29 SGMS2 SGO2 SGPL1 SGTB SH2D4A SH2D5 SH3BGRL SH3BP2 SH3BP5 SH3PXD2B SH3RF2 SH3RF3 SH3YL1 SHB SHC2 SHCBP1 SHLD2 SHROOM1 SHROOM3 SHTN1 SINHCAF SIPA1L1 SIPA1L2 SIRPA SIRT1 SIX1 SIX4 SKAP2 SLA SLC12A6 SLC13A3 SLC14A1 SLC16A13 SLC19A2 SLC1A2 SLC23A2 SLC25A15 SLC25A24 SLC25A25 SLC25A29 SLC25A30 SLC25A42 SLC25A43 SLC25A45 SLC25A51 SLC26A11 SLC26A2 SLC27A1 SLC2A11 SLC2A13 SLC2A14 SLC2A3 SLC30A1 SLC30A5 SLC30A7 SLC35B3 SLC35D1 SLC35E1 SLC35F3 SLC35F6 SLC35G2 SLC36A4 SLC37A2 SLC37A4 SLC38A12 SLC38A6 SLC39A6 SLC41A1 SLC41A2 SLC41A3 SLC43A1 SLC45A4 SLC46A3 SLC4A3 SLC4A4 SLC4A8 SLC68A1 SLC6A6 SLC7A1 SLC7A5 SLC7A6 SLC9A8 SLFN11 SLFN5 SLIT2 SLITRK6 SLX4IP SMAD2 SMAD3 SMARCA1 SMARCC1 SMARCE1 SMCR8 SMIM14 SMIM3 SMIM7 SMOC1 SMURF1 SMYD2 SNAI2 SNAPC1 SNAPC3 SNAPIN SNN SNRNP35 SNTB2 SNX11 SNX21 SNX29 SNX5 SNX7 SOCS1 SOCS2 SOD2 SORBS3 SORL1 SOWAHC SOX11 SOX6 SOX9 SP100 SP4 SPAG16 SPAG5 SPATA13 SPATA2 SPC24 SPEG SPHK1 SPHK2 SPIRE2 SPNS1 SPOCD1 SPON2 SPPL2A SPPL2B SPPL3 SPRING1 SPRY2 SPRYD3 SQLE SQOR SQSTM1 SRD5A3 SRGN SRP9 SRPRA SRPX SRSF1 SSBP3 SSR1 SSR2 SSTR1 ST3GAL3 ST3GAL6 ST7L STARD4 STAT1 STAT2 STC2 STEAP3 STK17A STK39 STK40 STMN3 STOML1 STPG1 STRAP STRIP2 STS STX10 STX17 STX3 STX6 STXBP2 STXBP4 STXBP5 STXBP6 STYXL1 SUCO SUGCT SUGT1 SUMF1 SUSD5 SVEP1 SWT1 SYCP2 SYNC SYNE2 SYNE3 SYNGR2 SYNGR3 SYNJ1 SYNM SYNPO SYNPO2 SYPL1 SYPL2 SYT11 SYT16 TADA3 TAF4B TAF6L TAF7 TAF7L TAF9 TAP2 TAPBP TAPT1 TASP1 TATDN3 TBC1D1 TBC1D8 TBCB TBCEL TBL1XR1 TBX2 TBX5 TBXAS1 TCEAL7 TCF12 TCF3 TCF7L1 TCTN2 TCTN3 TDRD7 TDRP TEAD2 TECTA TEF TENM1 TENT4B TENT5A TENT5C TERF2IP TESK1 TET2 TEX261 TEX264 TEX29 TFDP2 TFEB TG TGFB2 TGFBI TGFBR1 TGIF2 TGOLN2 THAP5 THAP8 THBS1 THBS3 THEM6 THEMIS2 THSD4 THUMPD1 THY1 TIAM2 TIGAR TIMM17A TIMM8A TIMP3 TIPARP TIPE1 TK1 TLE5 TM2D2 TM7SF2 TM9SF4 TMA16 TMA7 TMCC1 TMED5 TMEM116 TMEM119 TMEM123 TMEM132A TMEM140 TMEM141 TMEM144 TMEM158 TMEM160 TMEM161A TMEM164 TMEM167B TMEM178B TMEM185B TMEM198 TMEM200A TMEM200B TMEM201 TMEM216 TMEM231 TMEM243 TMEM250 TMEM254 TMEM263 TMEM267 TMEM33 TMEM35A TMEM43 TMEM44 TMEM45A TMEM64 TMEM65 TMEM8B TMEM98 TMEM9B TMOD1 TMOD2 TMPO TMPPE TMTC4 TMUB1 TMX3 TNC TNFAIP1 TNFRSF11B TNFRSF12A TNFRSF19 TNFRSF21 TNFSF18 TNFSF4 TNK2 TNRC6B TNXB TOLLIP TOM1 TOMM34 TOR1B TOR3A TOX TOX2 TP53I3 TP53INP1 TPBG TPCN1 TPM3 TPM4 TPRA1 TPT1 TRAK2 TRAM1L1 TRAPPC1 TRDMT1 TRHDE TRIAP1 TRIB2 TRIB3 TRIM21 TRIM22 TRIM23 TRIM25 TRIM44 TRIM45 TRIM47 TRIM55 TRIM62 TRIM65 TRIM69 TRIR TRMT2A TRMT61A TRMT9B TRMU TRNT1 TRO TRPA1 TRPC3 TRPC6 TRPM4 TSC22D4 TSEN34 TSEN54 TSFM TSHZ1 TSLIG3B TSLP TSNAXIP1 TSPAN10 TSPAN4 TSPAN5 TSPYL1 TSPYL4 TTC19 TTC3 TTC38 TTC39C TTC7B TTL TTLL7 TUBA4A TUBGCP3 TUFT1 TUG1 TUSC3 TWF2 TXNIP TXNRD1 TYMS TYRO3 TYW1 TYW2 UAP1 UBAC2 UBE2C UBE3C UBIAD1 UBP1 UBQLN4 UBTD1 UCN2 UCP3 UGDH UGGT1 UGGT2 UHMK1 UHRF1 UNC13D UNC5B UNC93B1 UQCC1 UQCC3 UQCRB USP22 USP31 USP39 USP44 UST VAC14 VASH1 VASN VAT1L VBP1 VCAM1 VCAN VCF1 VDR VEPH1 VGLL3 VHL VIM VLDLR VMA21 VMA22 VOPP1 VPS33A VPS36 VPS4B VPS50 VPS54 VRK2 VSTM4 VWA2 WBP2 WBP4 WDR18 WDR24 WDR37 WDR45B WDR47 WDR76 WFDC1 WLS WNT5A WNT5B WSB2 WWC1 WWC2 WWP2 WWTR1 XKR8 XKRX XPO6 XRCC6 XYLT1 YES1 YJEFN3 YOD1 YPEL3 YRDC YTHDC1 ZBED11 ZBTB12 ZBTB18 ZBTB20 ZBTB33 ZBTB4 ZBTB42 ZBTB7B ZC2HC1A ZC3H12B ZC3H7B ZCCHC10 ZDHHC12 ZDHHC20 ZEB1 ZFAND2B ZFAND3 ZFHX2 ZFHX3 ZFHX4 ZFP30 ZFP69B ZFP90 ZFTA ZFYVE26 ZFYVE28 ZMAT3 ZMYM3 ZNF124 ZNF213 ZNF219 ZNF22 ZNF254 ZNF260 ZNF268 ZNF275 ZNF281 ZNF285 ZNF300 ZNF316 ZNF33A ZNF33B ZNF385A ZNF432 ZNF444 ZNF460 ZNF483 ZNF506 ZNF512 ZNF512B ZNF525 ZNF532 ZNF561 ZNF579 ZNF596 ZNF608 ZNF609 ZNF618 ZNF652 ZNF675 ZNF687 ZNF706 ZNF730 ZNF784 ZNF841 ZNF850 ZNF862 ZNF880 ZNF93 ZNFX1 ZSCAN30
Column: elife-53375-supp12.xlsx-20191104_sirt1_regulatedGenes-Table_S12-_Genes_regulated_upon_the_depletion_of_SIRT1_in_U2OS_cells
Caption: 2405 genes significantly regulated by PHF14 and SIRT1 respectively (see Supplementary files 11 and **12**)  Genes regulated upon SIRT1 depletion in WI38 cells

Genes (1369): A2M ABCA3 ABCB1 ABCB8 ABCC5 ABCG1 ABHD12 ABI3BP ABL2 ABTB3 ACAA1 ACBD3 ACE ACER2 ACER3 ACTBL2 ACVR1B ACVR2B ADAM12 ADAM8 ADAMTS13 ADAMTS14 ADAMTS17 ADAMTS7 ADAMTS8 ADAMTSL4 ADAMTSL5 ADD1 ADGRE5 ADM2 AEN AFAP1L2 AGAP5 AGAP6 AGAP9 AGPAT3 AGT AHSA1 AK3 AKAP12 AKAP6 AKTIP ALDH1L2 ALDH4A1 ALG10B ALG11 ALG5 ALG9 ALKBH1 ALS2CL AMDHD2 AMIGO2 AMMECR1 ANGPTL4 ANK1 ANKDD1B ANKH ANKRD1 ANKRD10 ANKRD11 ANKRD13D ANKRD24 ANKRD44 ANKRD46 ANO1 ANO2 AOPEP AP3M1 AP5Z1 APH1B APOL2 AQP1 AREG ARF4 ARFRP1 ARHGAP1 ARHGAP18 ARHGAP22 ARHGAP25 ARHGAP39 ARHGAP4 ARHGDIA ARHGEF17 ARHGEF3 ARHGEF37 ARID3A ARID5A ARL4C ARL5B ARL6 ARMC5 ARMC7 ARPC1B ARPC5L ARRDC4 ARSG ARSK ARVCF ASAH1 ASB1 ASPN ASXL2 ATAD1 ATAD3A ATAD3B ATF3 ATF4 ATOH8 ATOSA ATP10D ATP11A ATP13A1 ATP13A2 ATP6V0A1 ATP6V0B ATP6V0C ATP6V1B2 ATP9A ATXN3 ATXN7L3 AUP1 AVIL AXIN2 B3GALT5 B3GAT3 BAG1 BAIAP2 BAX BAZ2B BBC3 BBS10 BCAP31 BCL9L BCLAF3 BEND7 BET1L BEX4 BICD1 BLOC1S6 BLTP3A BMF BMP10 BMP2 BMP4 BORCS5 BRAP BRD1 BRD3 BRMS1L BRPF1 BSG BTBD10 BTBD19 BTG2 C10orf143 C11orf65 C11orf96 C17orf58 C19orf25 C1orf198 C21orf91 C2CD3 C2orf92 C5AR1 C6orf163 C8orf34 C8orf58 CACNA1C CACTIN CALCOCO1 CAMK2B CAMKK2 CAMTA2 CAPN3 CAPN7 CAPNS1 CAPS CARD8 CARF CASKIN2 CAV2 CBFB CBX1 CBX6 CBX7 CC2D1B CCDC137 CCDC186 CCDC191 CCDC3 CCDC66 CCDC68 CCDC81 CCDC9 CCDC97 CCDC9B CCM2 CCND2 CCNJ CCNL2 CCPG1 CD164 CD36 CD69 CDC42SE1 CDC50A CDCP1 CDK11A CDK11B CDK12 CDK9 CDYL2 CEACAM19 CELSR3 CEMIP2 CENATAC CEP170B CEP41 CEP85L CEP95 CFAP44 CFAP57 CFAP70 CFH CFTR CHERP CHFR CHL1 CHLSN CHMP4B CHST10 CHST2 CHST3 CHUK CHURC1 CIB1 CIC CITED4 CLCN7 CLDN12 CLDN15 CLEC2B CLIC2 CLIC4 CLN3 CLN5 CLSTN3 CLTB CMIP CNEP1R1 CNIH3 CNN1 CNNM2 CNPPD1 COA7 COG8 COL13A1 COL15A1 COL17A1 COL27A1 COL5A1 COL7A1 COLEC10 COMMD5 COMT COPS9 COQ4 COQ7 COQ8A CPA4 CPEB3 CPLANE2 CPPED1 CPT2 CRBN CREBBP CREBRF CRIP2 CSAD CSGALNACT1 CSNK1D CSRNP1 CSTB CSTF2T CTDP1 CTDSP1 CTIF CTSF CTSH CTTNBP2NL CUBN CUL5 CYB561D1 CYB5D2 CYP1B1 CYP26B1 CYP2S1 CYP4V2 CYSTM1 CYTH1 CYTH2 CYTH3 D2HGDH DACT1 DCAF1 DCAF7 DCBLD1 DCP2 DCUN1D2 DDB2 DDIT4 DDRGK1 DDX19A DDX52 DEDD2 DEF8 DENND2B DGCR8 DGKD DGKI DHDDS DHRS7B DHX32 DHX33 DIO2 DIXDC1 DKK2 DLGAP4 DMPK DMWD DNAH1 DNAH14 DNAI3 DNAJB1 DNAJB2 DNAJB6 DNAJB9 DNAJC1 DNAJC24 DNASE1 DNHD1 DNMT3A DNTTIP1 DOK3 DOLPP1 DOT1L DPH7 DPP7 DPY19L4 DPYSL4 DUSP22 DUSP3 DUSP6 DYNC2I1 DYSF E2F7 E4F1 EBF4 ECM1 EDNRB EEA1 EFCC1 EFNB2 EGR2 EHD1 EIF1 EIF5 ELL ELMOD2 ELN ELP6 EML4 EMP1 EMP3 ENC1 ENDOV EP300 EPC1 EPHA2 EPHA4 EPHX4 EPS8L2 ERCC6L2 ERF ERG28 ERMP1 ERN1 ERP44 ESS2 ESYT2 ETS2 EVA1B EVI2A EVI2B EXOC6 EXTL1 F2RL1 FAM107B FAM13B FAM161B FAM167A FAM171A1 FAM217B FAM227A FAM43A FANK1 FAS FASTKD5 FBF1 FBRS FBXL17 FBXL6 FBXO22 FBXO28 FBXO32 FBXO33 FBXO36 FBXW2 FBXW7 FDXR FGD6 FGF1 FGF9 FGFRL1 FGL2 FIBIN FICD FILIP1L FITM2 FLI1 FLT1 FMNL1 FN1 FNDC3A FNIP2 FOXK1 FOXP4 FRMD8 FRMPD4 FRY FSD1L FSTL3 FUCA1 FXYD5 FZD5 FZD8 GAA GAB2 GABPB2 GAN GARIN1A GAS7 GASK1B GATA6 GCNT1 GDAP1 GDF15 GDF6 GDNF GDPD5 GFM1 GGACT GGT5 GIGYF1 GJB2 GLCCI1 GLMP GLYCTK GMCL1 GOLGA1 GOPC GPAT3 GPATCH2L GPCPD1 GPR108 GPR137B GPR176 GPR65 GPRC5A GPRIN1 GPSM1 GRAMD2B GRAMD4 GREM2 GRN GSDMB GSK3B GSTZ1 GTF3C5 GUCA1B H1-10 HAGH HAPLN1 HAPSTR1 HBEGF HCN2 HDIP1 HEMK1 HERPUD1 HES6 HEXA HHAT HK2 HM13 HMCES HNRNPUL2 HPX HS3ST3B1 HSD17B10 HSD17B2 HSF2BP HSP90AA1 HSPA13 HSPA4L HSPB1 HTRA1 IBA57 ICE1 ID1 ID3 IDH3G IER2 IER5L IFNGR1 IFRD1 IFT54 IGF1 IGF1R IGFBP1 IGIP IKBKB IL11RA IL1RAPL1 IL20RB IL24 IMPG2 INHBB INMT INPP5D INSC INSR IP6K1 IQCE IQCN IQSEC1 IRAK1 IRGQ IRS2 ITGA10 ITGA11 ITGB5 ITIH3 ITIH4 ITM2B ITM2C ITPKA ITPKB ITPR2 JAG2 JRKL JUNB JUND JUP KANK2 KBTBD8 KCND2 KCNH1 KCNH6 KCNJ15 KCNJ2 KCTD10 KCTD16 KCTD5 KDM3A KDM4A KDSR KIAA1217 KIAA1549L KIF16B KIF17 KIF1C KIF3A KISS1 KLC2 KLC4 KLF13 KLF2 KLF3 KLF4 KLHDC4 KLHL15 KLHL28 KMT2C KMT5B KRAS KRT17 KRT18 KRT7 KRT8 KRT80 LAMA1 LAMA5 LAMP1 LARP4 LARP4B LATS2 LCAT LETM2 LIG4 LIMK1 LIMK2 LIPH LMAN2 LMO7 LMTK2 LNPEP LNX1 LPAR3 LPCAT2 LRATD1 LRGUK LRP1 LRP3 LRP4 LRP5 LRP6 LRRC14 LRRC32 LRRC42 LRRC69 LRRC8A LRRFIP1 LRRN4CL LRRTM2 LSM11 LSMEM1 LTB4R LTB4R2 LTBP2 LTO1 LY96 LYG1 LYSMD3 LZTFL1 M6PR MAEA MAFK MAMDC2 MAMDC4 MAML1 MAN2B2 MAP1LC3B MAP3K3 MAP3K5 MAP3K7CL MAP7 MAPK11 MAPK13 MAPK6 MAPK7 MARCHF4 MARK4 MAT2A MAU2 MAX MCRIP1 MCTP2 MDGA1 MDM2 MEAK7 MED10 MED15 MEF2A MEF2D MEGF6 MEGF9 MEST METTL15 MFAP2 MFAP3 MFAP4 MFAP5 MFN2 MGAT4B MGRN1 MIB1 MIB2 MIEF1 MIF4GD MIMS1 MINK1 MKNK2 MKRN1 MLYCD MMP14 MMP16 MMP17 MMP19 MMP24OS MMP3 MN1 MNT MORF4L1 MOSPD1 MPHOSPH10 MROH8 MRPL10 MRPS25 MSRA MSRB3 MST1 MT1E MT2A MTF1 MTG2 MTHFD1L MTHFR MTLN MTMR6 MTUS1 MYEF2 MYL5 MYLIP MYO15B MYO1F MYO5B MYSM1 N4BP2L1 NAA35 NAALADL2 NACC2 NAGLU NANOS1 NAP1L5 NAPB NARS1 NATD1 NBPF20 NCF2 NCOR1 NCOR2 NDUFA11 NDUFA7 NDUFC2 NECAP2 NEDD9 NEK11 NFIX NFKBIB NFYC NHERF2 NKIRAS2 NLGN3 NMNAT2 NNMT NOM1 NOTCH1 NPAS1 NPAT NPC1 NPC2 NPTN NR4A3 NR5A2 NRAS NRBF2 NSG1 NT5C2 NTF3 NTM NUAK1 NUDT14 NUP153 NUP50 NUPR1 OBSCN ODC1 ODR4 OGA OLR1 ORMDL3 OSBPL10 OSBPL8 OSR2 OTUD3 OTUD7B OTULIN P4HA3 PABPN1 PADI1 PAIP2 PALLD PALM2AKAP2 PANK3 PAPLN PAQR6 PCBD2 PCBP1 PCDH1 PCDHGA12 PCDHGA8 PCDHGA9 PCDHGB6 PCED1B PCMTD2 PCNX3 PCSK6 PCSK7 PCTP PDCD4 PDE11A PDGFA PDGFB PDPR PDRG1 PEAR1 PEX16 PGAP6 PGPEP1 PHF10 PHF13 PI4K2A PIDD1 PIGG PIK3R1 PIK3R3 PITPNB PITPNM2 PKD1 PKP2 PLA2G4C PLAGL1 PLAT PLD3 PLEKHA5 PLEKHB2 PLEKHH2 PLEKHJ1 PLEKHM3 PLK2 PLK3 PLPP5 PLSCR4 PLXDC2 PLXNA1 PLXNA2 PLXNA3 PLXNA4 PLXNB2 PMEPA1 PMVK PNMA1 PNN PNPLA7 PNRC1 PNRC2 PODN POLD4 PPCDC PPIB PPIC PPM1D PPM1L PPME1 PPP1R12C PPP1R3G PPP4R3B PPP6R1 PRICKLE2 PRKAB1 PRKCE PRKX PRMT6 PROSER1 PRPF19 PRR5 PSAT1 PSEN1 PSEN2 PSG9 PSKH1 PTCH1 PTEN PTK2B PTP4A1 PTPA PTPMT1 PTPN1 PTPN12 PTPN21 PTPRCAP PTPRG PTPRH PTPRQ PTS PUDP PUM2 PURA PURB PYGB QRICH2 RAB22A RAB33B RAB7A RAMP1 RANBP10 RAP2B RAPGEF2 RASGRP3 RBAK RBM14 RBM15 RBM33 RBM38 RBM8A RCAN1 RCHY1 RDH10 RDX RECQL5 RELA RFLNB RFTN1 RFTN2 RGCC RGS1 RGS18 RGS5 RHBDD2 RHBDD3 RHOD RHOQ RMND5A RNF130 RNF167 RO60 RPL28 RPL36 RPS19BP1 RPS28 RPS4X RRAGB RRBP1 RRP12 RRP1B RSBN1L RSKR RTKN2 RXRA SACK1G SAFB2 SALL4 SAP30L SARS2 SAV1 SCAF1 SCAMP2 SCARF2 SCG2 SCN11A SCN5A SCNN1D SCO1 SCRN3 SCUBE2 SCYL2 SDAD1 SDE2 SDSL SEC63 SECISBP2 SECISBP2L SEMA4C SENP1 SENP5 SEPHS2 SEPSECS SERINC2 SERINC5 SERPINB8 SERPINE2 SERTAD1 SERTAD3 SERTAD4 SESN1 SESN2 SETD1A SETD1B SGTA SH3BP5L SH3TC1 SHANK2 SHC2 SHISAL1 SHLD2 SHOC1 SIKE1 SIPA1L1 SIRT6 SIRT7 SKAP2 SKI SLA SLAMF8 SLC12A4 SLC16A6 SLC17A5 SLC1A4 SLC1A7 SLC20A2 SLC23A2 SLC23A3 SLC24A1 SLC26A2 SLC26A6 SLC27A4 SLC2A14 SLC2A3 SLC30A1 SLC30A7 SLC31A2 SLC35B3 SLC35F2 SLC35H1 SLC36A1 SLC37A2 SLC38A9 SLC45A4 SLC46A3 SLC4A11 SLC4A3 SLC4A5 SLC51B SLC52A2 SLC5A3 SLC6A16 SLC6A6 SLC7A6 SLC9A8 SLN SMAD7 SMIM19 SMOC1 SMOX SNED1 SNRK SNX8 SOD3 SORT1 SOX6 SOX9 SPACA6 SPARC SPATA18 SPOCK1 SPON2 SPPL2B SPPL3 SPRED2 SPRING1 SPRY1 SPRY4 SPSB2 SRA1 SRBD1 SRD5A1 SRGN SRP19 SRPRB SRRM3 SSBP4 SSX2IP ST7L STAG1 STAT3 STING1 STK16 STK38L STK40 STMN3 STOML1 STX3 STXBP5 SUMF2 SURF6 SVIL SWT1 SYNE2 SYNGR2 SYNM SYPL1 SYS1 SYT12 SYT15 SYTL5 TADA2B TAF1 TAF13 TAF1C TAMALIN TAOK2 TBC1D2 TBC1D22A TBC1D4 TBCEL TCEA2 TCHP TDRP TEAD4 TECPR1 TEK TEP1 TEPSIN TET3 TFB1M TFE3 TG TGFB1 TGFB2 TGM2 TGS1 THAP5 TIAM1 TIGAR TIMP1 TIMP3 TLCD5 TLK1 TLK2 TLNRD1 TM4SF1 TM6SF1 TMBIM1 TMC7 TMED5 TMED9 TMEM100 TMEM127 TMEM147 TMEM175 TMEM198 TMEM204 TMEM208 TMEM209 TMEM231 TMEM240 TMEM41A TMEM86B TMEM87A TMEM87B TMEM9B TMPPE TMUB2 TNFAIP1 TNFRSF10D TNFSF18 TNFSF4 TNNT2 TNRC6B TNRC6C TNS2 TOB1 TOR4A TP53INP1 TPGS1 TPRG1L TRAF4 TRAF6 TRAK2 TRAPPC10 TRAPPC2 TRIB3 TRIM11 TRIM35 TRIM4 TRIM66 TRIML2 TRMT2A TRPA1 TRPM2 TRPV1 TSC22D1 TSC22D3 TSC22D4 TSEN54 TSLIG3A TSPAN4 TSPYL5 TSSC4 TST TSTD2 TTC12 TTC14 TTL TUSC2 TVP23C TXLNB TXNIP UACA UBAC2 UBALD1 UBE2B UBE2W UBLCP1 UBXN2B UBXN8 UCP3 ULBP1 ULK1 UNC13D UNC50 UNC5B UNK UNKL UPF3A USP14 UTP14C UTP4 VAPB VASH1 VAT1 VAT1L VCPIP1 VCPKMT VGLL4 VLDLR VN1R1 VPS13C VPS18 VPS4B VPS53 VTI1A VWA2 VWA5A VWCE WDR19 WDR27 WDR31 WDR37 WDR45 WFDC10B WHAMM WHRN WNT2 WNT2B WWP2 WWTR1 XIRP1 XPNPEP3 YBX3 YIF1B YIPF1 YTHDF1 ZBTB20 ZBTB34 ZBTB37 ZBTB4 ZBTB44 ZBTB46 ZBTB5 ZC3H18 ZC3H4 ZC3H7A ZCCHC3 ZDBF2 ZDHHC1 ZDHHC11 ZDHHC20 ZFAND3 ZFC3H1 ZFHX2 ZFP69B ZFPM2 ZFTA ZFYVE1 ZGLP1 ZKSCAN8 ZMAT3 ZMYM6 ZNF10 ZNF12 ZNF134 ZNF140 ZNF211 ZNF219 ZNF221 ZNF227 ZNF229 ZNF234 ZNF266 ZNF276 ZNF281 ZNF304 ZNF362 ZNF394 ZNF396 ZNF408 ZNF414 ZNF417 ZNF425 ZNF426 ZNF429 ZNF431 ZNF436 ZNF44 ZNF441 ZNF443 ZNF445 ZNF460 ZNF468 ZNF470 ZNF471 ZNF483 ZNF500 ZNF507 ZNF512B ZNF518B ZNF524 ZNF527 ZNF528 ZNF543 ZNF551 ZNF558 ZNF567 ZNF577 ZNF578 ZNF582 ZNF587B ZNF594 ZNF596 ZNF605 ZNF610 ZNF614 ZNF621 ZNF626 ZNF654 ZNF671 ZNF682 ZNF696 ZNF697 ZNF708 ZNF713 ZNF718 ZNF721 ZNF736 ZNF75A ZNF773 ZNF778 ZNF782 ZNF783 ZNF786 ZNF79 ZNF791 ZNF81 ZNF814 ZNF83 ZNF836 ZNF839 ZNF84 ZNF841 ZNF844 ZNF862 ZNF875 ZNF91 ZSCAN16 ZSCAN29 ZSCAN30 ZSWIM8 ZW10
Column: elife-53375-supp1.xlsx-201811_List_UpZ1-Table_S1-_Genes_upregulated_upon_H2A_Z_1_depletion_in_WI38_cells
Caption: 3573 mRNAs were significantly affected upon H2A.Z.1 depletion and 1500 upon H2A.Z.2 depletion (see **Supplementary files 1**)  Genes upregulated upon H2A.Z.1 depletion in WI38 cells

Genes (7): ADAMTS1 AKAP12 COLEC12 GAPDH PLAT RRM2 ZDHHC20
Column: elife-53375-fig2-figsupp2-data1.xlsx-n1-Title_Source_Data_for_the_histogrammes_representing_the_effect_of_a_second_siRNA_H2A_Z_2_siH2A_Z_2_on_Figure_2_-_Figure_supplement_2; elife-53375-fig2-figsupp2-data1.xlsx-n2-Title_Source_Data_for_the_histogrammes_representing_the_effect_of_a_second_siRNA_H2A_Z_2_siH2A_Z_2_on_Figure_2_-_Figure_supplement_2; elife-53375-fig2-figsupp2-data1.xlsx-n3-Title_Source_Data_for_the_histogrammes_representing_the_effect_of_a_second_siRNA_H2A_Z_2_siH2A_Z_2_on_Figure_2_-_Figure_supplement_2
Caption: Source Data for the histogrammes representing the effect of a second siRNA H2A.Z.2 (siH2A.Z.2#) on Figure 2—figure supplement 2

Paper: PMC7048395 (part 1 of 3)
